Paper: PMC6355180
Source: Rummagene, which extracts columns of genes from supplementary tables. Genes are given as human symbols even where the study used another organism, and not in the table's order.

Column: oncotarget-10-494-s002.docx-0-Symbol
Caption: 135 genes were ultimately identified that could be used to differentiate the two groups (**Supplementary Table 1**)
Genes (124): ABL2, ACACB, ANGEL2, AP2S1, APBB2, ARF1, ARMCX3, BCL2L1, BICRAL, C22orf31, CACNG2, CANX, CASP3, CD68, CDKL2, CDKN1A, CDKN2B, CHCHD7, CHRFAM7A, CLCN5, CPEB3, CRADD, CRIPTO, CXCL8, DDX17, DESI1, DIO1, DNASE1L1, DSC2, EML5, EPHA6, ETF1, ETNK1, FAM221A, FBF1, FBXO38, FEZ1, FKBP1A, FMNL2, FOXR1, GAS2L2, GET4, GLRX2, GNAO1, GNAT1, GPR50, GRM6, HIGD2B, HLF, IGFL1, IGSF11, INO80C, JPT1, JUP, KIF18A, KIF3B, KIR3DL3, KPNA2, LACTB, LHX5, LSM12, MAPK6, MASP1, MED14, MTFMT, NRXN1, NSD1, OR2T27, OR2W3, OR5W2, PCDHGA9, PER3, PILRB, POLR1C, PPP2R2C, PPP2R5D, PPP4R3C, PREP, PWWP2B, RAB37, RAB43, RABL2B, RALGAPB, RFESD, RND3, RNF17, RPL8, RUFY4, SAXO1, SBK1, SCARA3, SECISBP2, SELENOK, SERPINB8, SHC1, SIRT7, SLC39A3, SLC45A1, SLX9, SMDT1, SNAPC4, SNX12, SOCS2, SPATA18, SPHKAP, STX3, SUN2, TAC1, TFAP2A, TNFAIP1, TNRC6B, TP53I3, TRABD, TRAF5, TRIM37, TSLIG2, TUBA1A, VMP1, XPO5, ZDHHC22, ZNF862, ZNRD2, ZPBP2, ZSWIM6
